Gene lists read by software from the paper's tables and supplementary files (Rummagene). Names were converted to human gene symbols, whatever the organism studied; row order is not kept.

Genes (41): AHR ARNT ATF1 ATN1 CARF CDKN2A CEBPA CEBPB CLOCK CTNNB1 E2F1 ERG HLF HNF4A HOXA9 HTT IRF2 KCNIP3 MAFF MAFG MYBL1 MYC NAT8 NFE2L2 NFKBIA NR3C1 NR4A1 NR4A3 ONECUT1 PLAG1 PPARD SMAD4 SMARCA4 SRF STAT1 STAT4 TEAD1 TP53 TRIM24 UBE2V1 WT1
Column: pone.0099195.s007.xlsx-Sheet1-Table_S7_Predicted_upstream_regulators_of_gefitinib-sensitive_isoproterenol-regulated_cardiac_transcripts
Caption: transcript regulation, we next performed upstream transcription regulator analysis of the Gef-sensitive ISO-regulated transcripts (**Table S7**)  Predicted upstream regulators of gefitinib-sensitive isoproterenol-regulated cardiac transcripts. (XLSX)  Click here for additional data file

Paper: PMC4047088
